Paper: PMC6977280
Source: Rummagene, which extracts columns of genes from supplementary tables. Genes are given as human symbols even where the study used another organism, and not in the table's order.

Column: 12967_2020_Article_2214.nxml--Gene
Caption: genes was performed using 274 primary HNSCC samples. The methylation frequencies were as follows: PTGDR**1**  Distribution of methylation status by selected epidemiologic and clinical characteristicsOverall (%)PTGDR1NoPTGDR2PTGER1PTGER2PTGER3PTGER4PTGFRPTGIRTBXA2R
Genes (9): PTGDR, PTGDR2, PTGER1, PTGER2, PTGER3, PTGER4, PTGFR, PTGIR, TBXA2R
